Paper: PMC8750892
Gene lists read by software from the paper's tables and supplementary files (Rummagene). Names were converted to human gene symbols, whatever the organism studied; row order is not kept.

Column: cells-11-00010.nxml--Gene_Name_and_Location
Caption: chromosomal duplication/deletion with known contribution to syndromic and non-syndromic ASD pathophysiology for each patient (**Table 1**)  Manual review of variants in known, well-established ASD risk genes or chromosomal region deletion/duplicationNLGN4XPTENSHANK3TSC1TSC2UBE3AGABArPCKB1DCHR7OXTRSLC6A4FOLR1XRN2
Genes (14): MRNIP, USH2A, SLCO1B1, BSCL2, TXNL4A, POLR3E, SERPINB7, MYOC, PROP1, GJB2, CYP11B1, MRE11, PROKR2, SLC7A14

Column: cells-11-00010.nxml--Gene_Name
Genes (12): BSCL2, PROKR2, CYP11B1, AIFM1, PROP1, MYOC, SLC12A5, SLCO1B1, GJB2, SERPINB7, SLC7A14, TXNL4A
